Source: Rummagene, which extracts columns of genes from supplementary tables. Genes are given as human symbols even where the study used another organism, and not in the table's order.

Genes (536): ABCA1 ABCC3 ABCC9 ACE2 ACOX1 ACSL5 ACY1 ACY3 ACYP2 ADGRD1 ADH4 AFF1 AFP AGR2 AGR3 AGT AGXT2 AHSG AIG1 AKAP7 ALB ALDH3B1 ALDH6A1 ALDOB ALDOC AMMECR1 AMN ANKRD37 ANKRD9 ANKZF1 ANPEP ANTXR2 ANXA1 ANXA13 ANXA4 AP1S3 APOA1 APOA4 APOB APOBEC1 APOC3 APOM AQP10 AQP3 ARHGAP18 ARHGAP23 ARHGAP28 ARHGAP42 ARHGDIB ARL4C ASGR1 ATL1 ATP8B2 ATXN1 AXIN2 BCAT1 BCL2L14 BGN BHLHE40 BIK BIRC7 BKGD BMP4 BNIP3 BNIP3L BPHL BTNL3 C1orf115 CA12 CA9 CAB39L CADM1 CAPN12 CAPN3 CAPN5 CCDC183 CCDC69 CCDC86 CCN1 CCND2 CCNG2 CCNL1 CD302 CD55 CD68 CDC25A CDC42EP3 CDC45 CDC6 CDH4 CDHR2 CDHR5 CDK18 CDKN1A CEACAM1 CEACAM5 CEACAM6 CEL CENPL CEP55 CES1 CFB CHAC2 CHI3L1 CHORDC1 CIART CIDEB CIDEC CKB CLDN19 CLDN2 CLDN3 CLRN3 CLSTN2 CMSS1 CMTM8 COA7 COL6A1 COL6A2 COTL1 COXFA4L3 CPQ CPS1 CRAT CRYL1 CTSB CX3CL1 CYP1A1 CYP1A2 CYP27A1 CYP2C9 DBT DDIT4 DDX21 DEPDC7 DIO1 DIP2C DKC1 DKK1 DNM1L DNMT3B DPP4 DQX1 DTL DUSP9 EBNA1BP2 ECM2 EDN1 EEF1A1 EFNA1 EMP2 ENPP7 EPHX2 ERBB3 ERP27 ETHE1 EXOSC2 F10 F11R F2 F2R FABP1 FAM110C FAM13A FAM20C FBP1 FBXO30 FCGRT FGA FGB FGG FGL1 FHIT FJX1 FMO5 FOXD1 FOXQ1 FRMD3 FRMD4B FRY FSCN1 FXYD3 FZD2 G6PD GABRA2 GAL GATM GBA3 GBE1 GCKR GINS4 GJB1 GLRX GLS GNRH2 GOLT1A GOSR2 GPA33 GPATCH4 GPC3 GPR157 GPR160 GPR83 GRK5 GSN GSTA1 GUCY2C H2AC25 H2AC6 H2AC8 H2BC21 HAL HAVCR1 HELLS HEPH HHLA2 HKDC1 HMGCL HNF4A HNMT HNRNPAB HOGA1 HP1BP3 HPN HSD17B14 HSD17B2 HSPH1 IFITM1 IFT56 IGFBP1 IGFBP2 IGFL2 IHH IL2RG IL6R INSIG1 INSIG2 ITGA9 ITGB2 JAML KCNJ8 KDM3A KITLG KLB KLC4 KLHL24 KLHL5 KLK1 KNG1 KRT20 LAPTM5 LCT LEAP2 LEF1 LGALS14 LGI4 LGR5 LGSN LHPP LIPA LMCD1 LOX LRRC19 LRRC75A LRRN4 LTAP1 LYAR MAF MALL MAOB MAP4K4 MAP6 MBNL3 MCF2L MCM10 MCM4 MCM5 MELTF MEP1A METAP2 METTL16 MGLL MICAL1 MLN MLXIPL MMP1 MORC4 MPZL2 MRTO4 MSMO1 MST1 MUC13 MUC17 MUC20 MXD4 MYBBP1A MYL9 MYO15B MYO1A MYRFL N4BP2L1 NAGS NAT2 NDRG1 NHSL1 NKAIN4 NOC3L NOLC1 NPPB NR1I3 NR5A2 NREP NRN1 NRP2 NUP93 ODC1 OIT3 OLR1 OR51B2 P4HA1 PAG1 PAK1IP1 PALM PAPSS2 PARVA PBLD PCBD2 PCK1 PCMTD1 PCP4L1 PCYT1B PDE4D PDGFRA PDK1 PDZK1IP1 PEA15 PECAM1 PFKFB4 PGPEP1 PHLDA1 PI3 PI4K2A PIGW PIGZ PIPOX PKLR PLA2G12B PLAC8 PLD1 PLOD2 PMPCB PNRC1 PODXL POLR3H PPARA PPP1R2 PPRC1 PRAP1 PRDM1 PRLR PRMT7 PRODH PRR15L PRSS23 PRSS35 PSMB9 PSME3 PTPRH PYCR3 RAB26 RALGPS1 RARRES1 RASEF RASGEF1A RASGRP2 RASL11B RDH5 REEP6 RFLNB RFTN1 RGCC RHOF RILP RIOX2 RLIG1 RNASE4 RNF183 RNF19A ROR1 RPL37 RRP15 RRS1 S100A14 S100G S100P SAMD4A SAMHD1 SARM1 SAT1 SAT2 SCD5 SCRN2 SDCBP2 SELENOP SEMA6A SERPINA1 SERPINA10 SERPINA6 SERPINC1 SERPINF2 SF3A3 SI SIAE SIDT2 SLC11A2 SLC12A2 SLC15A1 SLC16A4 SLC17A4 SLC1A3 SLC23A1 SLC23A3 SLC26A3 SLC2A5 SLC35B3 SLC36A1 SLC39A5 SLC3A1 SLC44A1 SLC44A2 SLC44A4 SLC51A SLC5A1 SLC5A9 SLC6A4 SLC6A8 SLC7A5 SLC7A6 SLCO2B1 SNRNP25 SOAT2 SOCS2 SORL1 SPAG4 SPDYE1 SQSTM1 SRM ST6GAL1 STKLD1 STOM STS SULF2 SULT1C2 SULT1E1 SULT2A1 SUSD2 SYDE2 SYNCRIP SYT7 TAGLN TBC1D4 TBC1D8 TCAIM TCEA2 TCF4 TDP2 TEP1 TFEC TFF1 TFF2 TFF3 TIGAR TIMM10 TIMP3 TJP2 TM4SF20 TMC4 TMCC1 TMEM141 TMEM176A TMEM176B TMEM201 TMEM207 TMEM256 TMEM45A TMEM52B TMEM92 TMPRSS4 TMT1A TNC TNFRSF14 TNFRSF19 TNFRSF21 TNFSF10 TNS1 TOB1 TPST1 TRIM4 TSC22D2 TSEN15 TSLIG3A TSPAN12 TSPAN4 TSR1 TTC39B TTR TUBAL3 TUBB2A TUBB6 TXNIP UBASH3B UCHL1 UGT2A3 UNC13C UNC93A UPB1 UTP4 UTS2 VAV3 VRK3 WDR4 WDR46 WDR54 WDR77 WIPF1 WNK4 WNT11 WWC1 XPNPEP2 YKT6 YPEL2 ZBTB22 ZC3H6 ZG16 ZNF557 ZNF595
Column: pone.0021667.s010.xls-Table_S10-Gene_Symbol
Caption: **Table S10**  Gene regulation upon Aroclor1254 treatment of Caco-2 cells.(XLS)  Click here for additional data file

Paper: PMC3145629
